Paper: PMC12582772 (part 1 of 3)
Source: Rummagene, which extracts columns of genes from supplementary tables. Genes are given as human symbols even where the study used another organism, and not in the table's order.

Column: medi-104-e45527-s001.xlsx-Sheet5-Table_S5_Bioinformatics-based_prediction_of_hsa-miR-130a-3p_target_genes_and_interacting_lncRNAs_and_circRNAs
Genes (315): AAK1, ABCA1, ACBD3, ACSL4, ADAMTS18, AFF1, AGO1, AJAP1, AKAP1, AKAP11, AKIRIN2, AMPD3, ANKFY1, ANKRD28, ARFGEF1, ARHGAP12, ARHGAP35, ARRDC3, ATG16L1, ATP2B2, ATXN2, BACH2, BAHD1, BAZ2A, BBX, BCAT1, BHLHE40, BMP3, BMPR2, BPTF, BRWD1, BTBD7, BTF3L4, C4orf36, CALM2, CASD1, CBFB, CBX6, CCDC126, CCDC144A, CCDC85A, CCDC9, CCNA2, CCT6A, CD2AP, CDADC1, CDK19, CDS1, CEP170, CHD9, CHIC1, CHMP3, CLCN5, CLCN6, CNOT2, CNOT6L, COL19A1, COL9A3, COX7A2L, CPEB3, CRACD, CREB5, CSMD1, CSNK1G1, CSNK2A1, CYB5R4, CYP2U1, DEDD, DENND1A, DGKE, DLG5, DMRT3, DNAL1, DPYSL2, DYNC1LI2, DYNLL2, DYRK2, ELL, EMX2, ENAH, ENDOD1, EPC1, EREG, ERP44, ESCO2, ESS2, FAM107B, FAM13A, FASTK, FAT3, FAXC, FBXO48, FGF10, FMR1, FOSL2, FRMD6, FYCO1, GABRB2, GADD45B, GAN, GDA, GJA1, GMEB1, GRB10, HECTD1, HEG1, HOXA3, HOXB1, HOXB2, HOXB3, HPRT1, HS3ST5, IGSF3, IKZF5, IL15, INHBA, INHBB, IPCEF1, ITGB8, ITPKB, KBTBD8, KCNA4, KCNJ10, KCNJ15, KCTD20, KDM2A, KDM7A, KIF13A, KIF5C, KLF7, KLHDC8A, KLHL15, KLHL3, KMT2A, KMT5B, LDAF1, LDLR, LDLRAD4, LONRF3, LRIG1, LRP12, LRP8, LRRTM2, LZIC, MAF, MAFG, MAP3K12, MARK3, MBNL3, MDM4, MED12L, MEOX2, MFSD6, MIB1, MID1IP1, MLEC, MMGT1, MTCL1, MTF1, MTMR10, MYBL1, NALF1, NAP1L3, NCKAP5, NCOA1, NDRG2, NECTIN3, NHSL1, NPAT, NPEPL1, NRDC, OTUD4, OTX2, PCNX1, PDE4D, PDE7B, PDGFRA, PFN2, PHF14, PHF3, PKDCC, PLCL2, PLEKHF2, PMEPA1, PNRC1, POU4F1, POU6F1, PPARG, PPFIA2, PPP2R5E, PRKAA1, PRKD3, PRNP, PRUNE2, PSAP, PTBP2, PTGES3, PTPRG, PURG, QKI, RAB10, RAB34, RACGAP1, RAI2, RALBP1, RALGAPA2, RAP2C, RBM25, RDX, RLIM, RNF103-CHMP3, RNF213, ROBO1, ROBO2, RPS6KA5, SAMD8, SERBP1, SERINC3, SERPINH1, SETD7, SGTB, SHC3, SIK1, SIK2, SLC24A2, SLC25A12, SLC25A26, SLC44A1, SLC6A6, SLC71A1, SLMAP, SMAD5, SMARCD2, SMOC1, SND1, SOCS5, SOX21, SOX4, SOX5, SPHK2, SPOCK1, SPTY2D1, SRSF10, SRSF2, SRSF7, ST18, ST8SIA3, STARD13, STC1, STON2, STX6, STX7, SUB1, SUGT1, SZRD1, TACC2, TAF4, TANC2, TARDBP, TBC1D8, TBL1XR1, TET3, TEX261, TFDP2, TGFBR1, TGOLN2, THOP1, THSD7A, TIMP2, TLCD3A, TMEM236, TMEM50B, TMEM9B, TMOD3, TNF, TNRC6A, TNRC6B, TSC1, TSC22D1, UBB, UBE2D1, UBE2D3, UCP3, UHMK1, UHRF2, UNC13A, USP13, USP32, USP33, USP8, UXS1, VANGL1, VAV2, VCF1, VGLL3, VPS13B, VPS37A, VSIG10, WASL, WDR47, WNK1, WNT1, WNT10A, YTHDF2, ZBTB18, ZBTB20, ZBTB35, ZBTB4, ZCCHC14, ZCCHC24, ZDHHC2, ZFYVE26, ZNF451, ZNF800, ZNRF3

Column: medi-104-e45527-s001.xlsx-Sheet5-Unnamed_1
Genes (920): AAK1, ABCA1, ABCB5, ABCB7, ABCC5, ABCE1, ABHD3, ABRAXAS2, ACBD3, ACBD5, ACSL1, ACSL4, ACVR1, ADAM12, ADCY1, ADGRB3, ADRA1A, AFF1, AFF3, AGFG1, AGO1, AGO4, AKAP1, AKAP11, AKIRIN2, ALDH3A2, AMMECR1, ANGEL2, ANKIB1, ANKRD13C, ANKRD28, ANKRD52, AP1G1, APCDD1, APPL1, AR, ARAP2, ARF4, ARFGAP1, ARFGEF1, ARFIP1, ARHGAP1, ARHGAP12, ARHGAP21, ARHGAP24, ARHGEF12, ARHGEF26, ARHGEF4, ARID4B, ARID5B, ARL6IP1, ARX, ASXL2, ATF7, ATG14, ATG16L1, ATG2B, ATP11A, ATP12A, ATP2B2, ATP6V0E1, ATP6V1B2, ATXN1, B4GALNT1, B4GALT5, BACH2, BAG5, BAHD1, BBX, BCO1, BHLHE40, BHLHE41, BLCAP, BMP3, BMP6, BMPR1B, BMPR2, BOD1L2, BPTF, BRWD1, BRWD3, BTAF1, BTBD10, BTBD3, BTBD7, BTF3L4, BTG1, BUB1B-PAK6, C12orf75, C1S, C2CD5, C2orf15, C5, CA13, CA8, CADM2, CALM2, CAMK2D, CAMSAP2, CAMTA1, CANX, CAPRIN2, CASD1, CASP8, CAST, CBFB, CBLB, CBX6, CBY1, CC2D1B, CCDC126, CCDC137, CCDC6, CCDC88A, CCN3, CCND3, CCNY, CCSER2, CCT6A, CD2AP, CD47, CD69, CDADC1, CDC5L, CDK19, CDKL2, CDKL5, CDS1, CDV3, CENPO, CEP120, CEP170, CEP55, CERCAM, CERS3, CFAP44, CFL2, CGGBP1, CHD5, CHIC1, CHMP3, CHRM2, CHST1, CIT, CLCN3, CLCN5, CLCN6, CLIP1, CLN6, CLTC, CLUL1, CMPK1, CMYA5, CNOT4, CNOT6, CNOT6L, CNOT7, CNTNAP3B, COA1, COL19A1, COX10, COX8C, CPEB1, CPEB2, CPEB3, CPEB4, CPPED1, CRACD, CRCT1, CREB1, CREB5, CRISPLD1, CRY1, CSF1, CSMD1, CTSK, CUL3, CYLD, CYP2U1, CYSLTR1, DAAM1, DAD1, DAPK1, DARS1, DCAF8, DCBLD2, DCDC2, DCP2, DCPH1, DCUN1D3, DDX52, DDX6, DEDD, DENND10, DENND2D, DENND4C, DEPDC1, DGKE, DGKH, DHX8, DIAPH3, DICER1, DIP2A, DIP2C, DLC1, DLG2, DLG5, DLL1, DMRT3, DNAJC16, DNAL1, DNM1L, DOCK3, DORIP1, DPP8, DPYSL2, DSEL, DSG1, DYNC1LI2, DYNLL2, E2F2, E2F7, EBF3, EDA, EDN1, EFNA5, EFNB2, EFR3A, EGLN3, EIF2AK3, EIF4E2, ELK3, EMX2, ENAH, ENDOD1, ENPP4, ENPP5, EOGT, EPB41L5, EPC1, EPC2, EPHB4, EPS15, ERBB3, ERBIN, ERC1, ERCC4, EREG, ERP44, ESCO2, ESR1, ETHE1, EXOC5, F3, FAM107B, FAM120B, FAM135A, FAM169A, FAM234A, FAM43A, FASTK, FAT3, FBXL18, FBXO28, FBXO48, FBXO9, FBXW11, FERMT2, FIBIN, FLI1, FMC1, FMR1, FOSL1, FOXF2, FRMD6, FRZB, FSD1L, FSTL5, FUT9, FYCO1, FYN, FZD6, G0S2, G3BP2, GABPB2, GABRA3, GABRA4, GABRR1, GADD45A, GALNT13, GAP43, GAREM1, GDA, GGA1, GJA1, GLP2R, GLYATL1, GMNC, GOLT1B, GPATCH8, GPCPD1, GPR158, GPR65, GRB10, GRIN3A, GTF2H1, GTPBP10, GZMK, HABP4, HADHB, HBP1, HBS1L, HCFC2, HEATR5A, HECA, HECTD1, HECW2, HEG1, HERC3, HHEX, HIVEP2, HOMER1, HOXA3, HOXA5, HOXC8, HOXD1, HPRT1, HS3ST5, HSPA8, IER3IP1, IER5L, IGF1, IGSF3, IKZF4, IKZF5, IL15, IL1RAP, IL6ST, IMPDH1, ING2, INHBB, INO80, INSIG1, INTS6, IQGAP2, IRF1, IRF8, ITGA4, ITGB8, ITPKB, ITPR1, ITPRIPL2, JADE1, JARID2, JMY, KALRN, KATNAL1, KATNBL1, KBTBD8, KCNA4, KCNAB1, KCNJ10, KCNK10, KDM2A, KDM2B, KIAA0319L, KIAA1191, KIAA1217, KIF13A, KIT, KLF13, KLF3, KLF7, KLHDC8A, KLHL3, KMT2A, KMT2C, KMT5B, KRT23, KRT76, KRTAP26-1, LARP4, LBR, LCLAT1, LCOR, LCORL, LDAF1, LDLR, LDLRAD4, LGALSL, LIPA, LMLN, LMTK2, LNPEP, LONP2, LONRF1, LONRF3, LPGAT1, LRIG1, LRP12, LRP2, LRP4, LRP6, LRP8, LRRK2, LRRTM2, LSMEM1, LY75, LYRM9, LZIC, MACIR, MACO1, MAF, MAML1, MAML3, MAP1B, MAP3K12, MAP3K14, MAP3K20, MAP3K9, MAP7, MAP7D2, MAPK1, MAPK10, MAPK8, MARK3, MASTL, MAT2B, MAVS, MB21D2, MBD2, MBD4, MBNL1, MBNL3, MCTP1, MDFIC, MDGA2, MDM4, MECP2, MED12L, MEMO1, MEOX2, MET, METTL4, MEX3D, MFF, MFSD6, MGST1, MID1IP1, MIER1, MIER3, MIGA1, MIGA2, MINDY2, MLLT10, MLLT6, MMGT1, MMP10, MOG, MPHOSPH9, MREG, MS4A7, MSMO1, MTCL1, MTMR10, MTMR6, MTMR9, MXD1, MYB, MYBL1, MYLIP, MYLK4, MYO1D, MYT1L, NAA30, NABP1, NACC2, NALF1, NALF2, NAP1L3, NAV2, NBEA, NCKAP5, NCOA1, NECTIN3, NEUROD1, NEUROG1, NEXMIF, NFIA, NFIB, NHLH2, NHSL1, NIBAN3, NIPA1, NKAPD1, NME7, NMNAT1, NMUR2, NOCT, NOL4, NOX4, NPAT, NPEPL1, NPNT, NPTN, NPTX1, NR2C2AP, NR3C2, NRARP, NRBF2, NRG4, NRP2, NSD3, NUP133, OCRL, OSBP, OSBPL6, OTUD3, OTX2, PAFAH1B1, PAK6, PAN3, PBOV1, PCDH15, PCDHB4, PCGF5, PCNX1, PDCD1LG2, PDE3B, PDE4D, PDGFRA, PDIK1L, PDRG1, PDZD11, PELI1, PEX13, PEX5L, PFKFB3, PFN2, PGM2L1, PHACTR2, PHAF1, PHF12, PHF14, PHF20, PHF3, PHKA1, PI4KA, PIANP, PIGA, PIGS, PIK3C2A, PIK3CB, PIKFYVE, PIP4P1, PIP4P2, PITPNM2, PKHD1, PLAA, PLCB1, PLCL2, PLEKHF2, PLLP, PLSCR4, PMEPA1, PNRC1, POGZ, POP7, POU3F2, POU4F1, PPARG, PPFIA2, PPP1R15B, PPP6R1, PPP6R2, PPP6R3, PRICKLE2, PRKAA1, PRKAA2, PRKACB, PRKD3, PRKG1, PROX1, PRR11, PRR13, PRR14L, PRRG4, PRUNE2, PSAP, PSD, PSTPIP2, PTEN, PTGES3, PTGFRN, PTP4A1, PTPN4, PTPRD, PTPRG, PTPRJ, PTPRM, PUF60, PURG, PXDN, PXK, PXYLP1, QKI, R3HDM1, RAB12, RAB14, RAB30, RAB34, RAB5A, RAB5B, RAB9B, RABEPK, RACGAP1, RAD51B, RAI2, RALA, RALBP1, RALGPS2, RAN, RAP2C, RAPGEF4, RASA1, RASD1, RASGEF1A, RASGRF2, RASL12, RASSF2, RBBP8, RBFOX2, RBM17, RBM20, RBM25, RBM4, RCOR3, REEP1, RELCH, REPS2, RET, RFX7, RIMS1, RLIM, RNF103-CHMP3, RNF145, RNF216, RNF38, RO60, ROBO2, RPL36A, RPS6KA5, RRAGD, RTCA, RTN1, RUNDC1, RUNX2, RUNX3, S1PR2, SACM1L, SALL3, SAMD8, SAMTOR, SAP18, SAR1B, SATB2, SBF2, SBNO1, SC5D, SCML4, SCN3A, SCUBE3, SDR42E1, SEC23B, SECISBP2L, SEL1L3, SERBP1, SERINC3, SERPINE1, SESTD1, SETD7, SFMBT1, SGMS2, SH3D19, SHANK2, SHLD2, SIK1, SIX4, SKIDA1, SKP1, SLAIN1, SLC10A3, SLC12A5, SLC12A7, SLC13A1, SLC16A10, SLC1A3, SLC24A2, SLC2A4RG, SLC35D1, SLC38A2, SLC39A10, SLC44A1, SLC46A1, SLC6A4, SLC6A6, SLC9A2, SLF2, SLMAP, SMAD4, SMAD5, SMAP1, SMARCD2, SMCR8, SMOC1, SMOC2, SNAP25, SNAP47, SNAPIN, SNIP1, SNPH, SNX2, SNX27, SNX31, SNX5, SOCS5, SOCS6, SON, SOS2, SOX4, SPART, SPATA2, SPEN, SPHK2, SPIRE1, SPOCK1, SPOPL, SPRED1, SPTY2D1, SRSF2, ST18, ST8SIA3, ST8SIA5, STARD13, STC1, STEAP4, STIM2, STIMATE, STK33, STK4, STN1, STON2, STOX2, STX16, STX6, SULF1, SUN2, SWSAP1, SYBU, SYN2, SYT6, SZRD1, TACC2, TAF4B, TAFA1, TANC1, TANC2, TARS3, TBC1D8, TBL1XR1, TBPL1, TCF4, TCIM, TENM1, TENT2, TENT5B, TES, TESK2, TET3, TEX2, TFB1M, TFCP2L1, TFDP2, TGFB2, TGFBR1, TGFBR2, TGFBRAP1, TGOLN2, THOP1, THSD7A, TIMP2, TLCD3A, TMEM170B, TMEM250, TMEM50B, TMEM63B, TMEM9B, TMOD1, TMOD3, TNF, TNFRSF1B, TNPO1, TNRC6B, TNRC6C, TOB2, TOGARAM1, TOM1L1, TP53INP1, TP63, TRERF1, TRIM2, TRIM23, TRIM3, TRIM37, TRIM4, TRPC3, TRPC5OS, TSC1, TSEN34, TSHR, TSHZ1, TSLIG3A, TSPAN3, TSPOAP1, TTC14, TTYH3, TXLNB, TYW1, TYW1B, UBA3, UBB, UBE2D2, UBE2D3, UBE2K, UBE2W, UBE3B, UBE4B, UBN2, UBXN2B, UCP3, UGT8, UHRF2, ULBP3, ULK2, UNC13A, UPK1B, USP13, USP28, USP31, USP32, USP33, USP47, USP6, USP8, UXS1, VAMP1, VCF1, VCPIP1, VGLL3, VGLL4, VPS13D, VPS37A, VPS37B, WASL, WDFY3, WDR20, WDR33, WDR47, WEE1, WNK1, WNK3, WNT1, WNT10A, WNT2B, WRN, WRNIP1, WTAP, YTHDF2, YY1, ZBTB18, ZBTB20, ZBTB35, ZBTB4, ZC3H12C, ZCCHC14, ZDHHC23, ZEB1, ZEB2, ZFAT, ZFC3H1, ZFP91, ZFPM2, ZFYVE26, ZFYVE9, ZHX1, ZIC5, ZMAT3, ZNF107, ZNF12, ZNF177, ZNF217, ZNF275, ZNF3, ZNF451, ZNF555, ZNF559-ZNF177, ZNF567, ZNF594, ZNF609, ZNF614, ZNF648, ZNF652, ZNF684, ZNF783, ZNF800, ZNF827, ZNF853, ZNF862, ZNRF3, ZPLD1

Column: medi-104-e45527-s001.xlsx-Sheet5-Unnamed_2
Genes (377): ABCD2, ACBD5, ACP6, ACSL4, ACVR1, ADARB2, ADM2, AGO3, AKIRIN2, ANKRD50, ANKRD9, APP, ARHGAP1, ARHGAP12, ARHGEF26, ARL17B, ASB16, ATF7IP, ATG2B, ATMIN, ATP6V0D1, ATP6V1B2, ATP6V1C1, ATXN1, BLCAP, BMERB1, BMP3, BMPR2, BRWD1, BTBD3, BTF3L4, BTG1, C3orf18, C4orf36, CALM2, CAMSAP2, CAPRIN2, CBY1, CCDC137, CCNA2, CCND2, CCR6, CCT6A, CDADC1, CDC50A, CDCA4, CDK19, CDK2AP2, CDK4, CEMIP2, CEP170, CEP43, CEP55, CERCAM, CFL2, CHEK2, CHERP, CHIC1, CINP, CLCN3, CLEC12B, CLIC4, CLIP1, CNOT4, COX10, COX20, CSF1, CTSA, CUL3, CYB5D1, CYP20A1, DAD1, DAPK1, DCUN1D3, DDX6, DEPDC1, DICER1, DLC1, DLG5, DNM2, DPYSL2, DSTYK, DTX4, DUSP18, DYNC1LI2, EDN1, EGLN3, ELL2, ENPP4, ENPP5, EOGT, ERBIN, ESR1, F2RL1, FAM114A1, FAM120AOS, FAM217B, FBXO28, FIG4, FKTN, FLYWCH2, FOXQ1, FZD6, G6PC1, GALNT4, GJA1, GMFB, GNPTAB, GP2, GPR82, GPRC5A, GRB10, HABP4, HADHB, HBP1, HIF1A, HOXA10, HOXA5, HOXB1, HOXB3, HOXD11, HPRT1, HSPA8, IER3IP1, IFITM1, IFNLR1, IGF1, IGF2R, IGFBP5, IL18, IL23R, IPMK, IRF1, JARID2, JMY, KBTBD6, KCNB1, KCTD10, KDELR1, KIAA1191, KIF13A, KLF4, KLF6, KLHL21, KLHL36, KLRD1, KREMEN1, LCLAT1, LDLR, LEFTY1, LILRA2, LIPA, LMLN, LZIC, MAFB, MAP3K9, MAP7, MAPK1, MAPRE3, MASTL, MAVS, MB21D2, MBNL1, MBNL3, MCC, MED18, MED8, MEOX2, MET, MFF, MID1IP1, MIGA2, MLEC, MMGT1, MOCS2, MRPL52, MSANTD4, MSMO1, MTPN, MYC, MYH11, MYLIP, NAA50, NABP1, NACC2, NARS1, NCAPD2, NF2, NFE2L1, NFIB, NIP7, NIPA1, NKAP, NOM1, NPTX1, NRBF2, NUS1, ODF4, OMD, OSBP, OTUD3, PAFAH1B2, PARP1, PDGFRA, PDP2, PDRG1, PDZD11, PEX13, PHF12, PIGA, PIGG, PLA2G12A, PLEKHF2, PLEKHS1, PNRC1, POC1B-GALNT4, POGZ, POLR1B, POLR2D, POP7, PPARA, PPARG, PPIG, PPP1R14C, PPP1R15B, PPP6R1, PPP6R3, PRKAA1, PRNP, PRPF4, PRR23A, PRRG4, PRUNE2, PSMB5, PTEN, PTGR2, PTPN4, PTPRG, PUM2, PURG, PXK, QKI, RAB11FIP1, RAB14, RAB34, RAB5A, RAB5B, RACGAP1, RAG1, RAN, RBM20, RBM23, RBM27, RBM43, RDH11, RFC2, RFT1, RFX7, RFXAP, RLIM, RNF11, RNF125, RO60, ROMO1, RPF2, RPRD2, RPS15A, RPS27A, RPS6KA5, RRAGD, RUNDC1, RUNX3, S1PR1, S1PR2, SALL3, SAMD8, SATB1, SATB2, SEC23B, SECISBP2L, SERINC3, SF3A1, SFTPA1, SIK1, SLAIN1, SLC12A7, SLC31A1, SLC35E2B, SLC35E3, SLC38A2, SLC38A9, SLC46A1, SMAD4, SMAD5, SMOC1, SMTNL2, SNAPIN, SNTB1, SNTB2, SNX5, SOX4, SOX5, SP1, SPART, SPOCK1, SRSF2, SSTR2, STARD13, STAT3, STK38L, STX16, STX6, SUN2, TAC1, TAOK1, TASL, TCF7L2, TENT2, TERF2, TGFB1, TGFBR1, TGFBR2, THAP6, THRA, TMCO1, TMOD3, TMTC1, TNF, TNFRSF10B, TNRC6A, TNRC6B, TPP1, TRIM37, TRIM4, TRIM71, TRPC3, TSPAN3, TXNIP, UBB, UBE2D2, UBE2D3, UBN2, UQCRB, USP13, USP32, VPS37A, VPS37B, WASL, WDR31, WIPF2, WNK3, WNT10A, XIAP, YY1, ZBTB18, ZBTB4, ZBTB7B, ZBTB8A, ZFPM2, ZFYVE26, ZFYVE9, ZIC5, ZMAT3, ZNF107, ZNF12, ZNF154, ZNF224, ZNF24, ZNF317, ZNF354B, ZNF417, ZNF431, ZNF529, ZNF620, ZNF678, ZNF711, ZNF800

Column: medi-104-e45527-s001.xlsx-Sheet5-Unnamed_3
Genes (64): ACSL4, AKIRIN2, ARHGAP12, BMP3, BMPR2, BRWD1, BTF3L4, CALM2, CCT6A, CDADC1, CDK19, CEP170, CHIC1, DLG5, DPYSL2, DYNC1LI2, GJA1, GRB10, HPRT1, KIF13A, LDLR, LZIC, MBNL3, MEOX2, MID1IP1, MMGT1, PDGFRA, PLEKHF2, PNRC1, PPARG, PRKAA1, PRUNE2, PTPRG, PURG, QKI, RAB34, RACGAP1, RLIM, RPS6KA5, SAMD8, SERINC3, SIK1, SMAD5, SMOC1, SOX4, SPOCK1, SRSF2, STARD13, STX6, TGFBR1, TMOD3, TNF, TNRC6B, UBB, UBE2D3, USP13, USP32, VPS37A, WASL, WNT10A, ZBTB18, ZBTB4, ZFYVE26, ZNF800

Column: medi-104-e45527-s001.xlsx-Sheet5-Unnamed_7
Genes (1159): AAK1, ABCA1, ABCC1, ABCC5, ABHD10, ABHD3, ABI2, ABL1, ABL2, ACBD3, ACER2, ACSL4, ACSS2, ADARB1, ADI1, ADIPOR2, AFG3L2, AGFG1, AGL, AHCTF1, AK2, AKAP1, AKAP11, AKAP13, AKT2, ALDOA, ALG11, ALG13, ALG14, ALS2, AMBRA1, AMN1, ANAPC1, ANGPT1, ANKFY1, ANKIB1, ANKMY2, ANKRD11, ANKRD28, ANKRD44, ANKRD50, ANKRD52, ANKS1A, AP1G1, AP1G2, AP3B1, AP3D1, APAF1, APC, API5, APOB, AR, ARF4, ARFGEF1, ARFIP1, ARHGAP1, ARHGAP35, ARHGAP5, ARHGEF11, ARHGEF25, ARHGEF7, ARK2N, ARL6IP1, ARPC1A, ARRDC3, ARSD, ASAP1, ASB8, ASH1L, ASPM, ATAD2B, ATAD5, ATF7, ATG14, ATG2B, ATM, ATP11B, ATP11C, ATP2B1, ATP6V0A1, ATP6V0A2, ATP6V0D1, ATP6V0E1, ATP7A, ATP8B1, ATXN1, ATXN3, AUP1, AVL9, B4GALT5, BABAM1, BAZ1B, BCL9, BCR, BIRC6, BLCAP, BLTP2, BLZF1, BMAL2, BOLA2, BRD7, BRK1, BRSK1, BRWD1, BTAF1, BTBD3, BTBD7, BTD, BTRC, BYSL, C12orf75, C1S, C2CD3, C2orf15, C2orf68, CADPS2, CALM2, CALN1, CAMKV, CAMSAP2, CANX, CAP1, CAPRIN1, CAPRIN2, CARHSP1, CASP2, CBFA2T2, CBFB, CBLB, CBY1, CCAR1, CCDC126, CCDC88A, CCNA2, CCNB1, CCND2, CCNF, CCNH, CCNT1, CCNY, CCT6A, CD163L1, CD34, CD53, CD69, CD99L2, CDC42BPA, CDC50A, CDC73, CDH23, CDK19, CDK2AP2, CDK5R1, CDKAL1, CDKN1A, CDV3, CDYL2, CELSR1, CENPI, CENPO, CEP170, CEP192, CEP55, CHCHD3, CHD9, CHEK2, CHMP4B, CHRM3, CHTOP, CLCN3, CLCN6, CLIP1, CLIP2, CLN6, CLPB, CLTC, CMPK1, CMTM6, CNIH4, CNOT1, CNOT6, CNOT7, CNOT8, CNPY3, CNTN1, COG3, COL4A4, COL6A3, COPB1, COPS4, COX10, CPEB3, CPNE2, CR1L, CREB3L2, CRIM1, CRLS1, CROCC, CRY1, CS, CSK, CSNK1D, CSNK1E, CSNK1G1, CSTF3, CTBP2, CTDSP2, CTSB, CUL3, CUL5, CUX1, CYBRD1, DAAM1, DAD1, DAGLB, DBT, DCAF17, DCAF6, DCAF7, DCAF8, DCBLD2, DCHS1, DCLK1, DCP2, DCTN3, DCUN1D4, DDX17, DDX18, DDX23, DDX46, DDX6, DEDD2, DEF8, DENND2D, DENND5B, DEPDC1, DEPDC5, DGKE, DGKH, DHRS3, DHX34, DHX9, DIAPH1, DIAPH2, DICER1, DIP2B, DISP1, DKC1, DMD, DMTF1, DNAJC11, DNAJC14, DNAJC16, DNM2, DOCK1, DOCK6, DPY19L1, DPYSL2, DPYSL5, DSG2, DST, DTX3L, DUSP9, DUT, DYNC1H1, DYNC1I2, DYNC1LI2, DYNLL2, DYRK2, E2F2, EDA2R, EDAR, EDIL3, EDN1, EFR3A, EGLN1, EIF3F, EIF3I, EIF4E2, EIF4G3, EIF5B, ELK3, ELL2, ELMO2, EML1, ENAH, ENDOD1, ENPP1, ENTREP3, EPAS1, EPB41, EPB41L1, EPB41L5, EPC1, EPC2, EPHB4, EPS15L1, EPS8, ERAP1, ERBB3, ERC1, ERP44, EVC, EVI5, EZH2, FAM117B, FAM135A, FAM53B, FANCB, FANCC, FASTK, FASTKD5, FBN1, FBXL17, FBXO28, FBXO7, FBXO9, FBXW11, FBXW2, FEM1C, FEZ2, FGGY, FHOD3, FIRRM, FKBP15, FKTN, FLAD1, FLCN, FLOT2, FMNL2, FMNL3, FN1, FNDC3B, FOSL1, FRMD6, FRY, FRYL, FSTL5, FUBP1, FYCO1, FYN, GABPB1, GABRB3, GADD45B, GALNT1, GAN, GANAB, GAPVD1, GAS2L1, GATAD2A, GCC1, GDA, GDF15, GDI2, GFPT1, GGA1, GGCX, GGNBP2, GIT2, GJA1, GLIPR2, GLIS3, GLRX5, GMFB, GMPPA, GNAI2, GNE, GORASP2, GPBP1L1, GPHN, GPR107, GPRC5A, GPT2, GRAMD1B, GRB10, GRINA, GSK3B, GTF2H1, GTF2H2, GTF2H2C, GTF2I, HACL2, HADHA, HADHB, HBE1, HBS1L, HCFC2, HEATR1, HEATR5B, HECTD1, HECW2, HEG1, HERC1, HERC4, HERC5, HGSNAT, HHEX, HIBCH, HIP1, HIPK1, HIRA, HIVEP1, HIVEP2, HIVEP3, HMBOX1, HNRNPL, HOGA1, HOXB3, HOXC11, HPCAL1, HPRT1, HPS3, HSD17B11, HSPA2, HSPA8, HSPE1-MOB4, ICAM1, IDE, IER3IP1, IFITM1, IFNAR2, IFRD2, IFT43, IGF2BP1, IGF2R, IGFBP5, IKZF2, IL11RA, IL12A, IL2RG, IL6ST, ILK, INO80, INO80D, INPP5A, INPP5K, INPPL1, INSIG1, INTS6, INTS8, INVS, IPCEF1, IPPK, IQGAP2, IRF1, IRF8, ISG20L2, ITFG1, ITGB5, ITM2B, ITPA, ITPKB, ITPRIPL2, IVD, JAK1, JDP2, JMJD1C, JMY, KANSL2, KATNAL1, KBTBD4, KBTBD8, KCNQ5, KCTD13, KCTD7, KDELR2, KDM1B, KDM5A, KDM5B, KDM5C, KIAA1191, KIF11, KIF13A, KIF14, KIF1B, KIF4A, KIF5C, KIRREL3, KLF13, KLF6, KPNA5, KRR1, LAMB2, LAMC1, LARP1, LBR, LCLAT1, LCOR, LEPROT, LIMD1, LIMS1, LIPA, LMTK2, LNPEP, LONP2, LONRF1, LPCAT2, LPCAT4, LRCH1, LRCH3, LRIG1, LRP1, LRP11, LRP6, LRP8, LRRC41, LTBP4, LTN1, LYSMD3, MAFG, MAML1, MAML3, MAN1A2, MAN2A1, MAP1B, MAP3K12, MAP3K5, MAP4, MAP4K1, MAPKAP1, MAST2, MBNL1, MBNL2, MBNL3, MBOAT2, MBTPS2, MCM3, MCOLN2, MCU, MDFIC, MDM4, MDN1, MED13L, MED14, MED17, MED6, MET, METTL15, MEX3D, MFF, MGA, MGAT2, MGAT4B, MGAT5, MIA3, MICAL3, MICU1, MKLN1, MLEC, MMAA, MMGT1, MMS19, MPHOSPH8, MPHOSPH9, MPPED2, MREG, MRPL12, MRPL28, MRPL30, MRPL37, MRPS35, MRRF, MS4A1, MSMO1, MTMR1, MTMR10, MTMR4, MTMR9, MTR, MXD1, MYADM, MYBL1, MYC, MYCBP2, MYD88, MYO10, MYO1D, MYO5A, MYOF, N4BP1, N4BP2L2, NAA30, NACC2, NAT10, NAV2, NBEAL2, NBPF10, NBPF9, NCAM2, NCAPD2, NCBP1, NCKAP1, NCKIPSD, NCOA1, NCOA7, NEIL1, NEK9, NEMF, NFATC3, NFIB, NFX1, NFYA, NHSL1, NIPA1, NIPAL3, NKIRAS2, NLGN4X, NLRC5, NLRX1, NMNAT1, NNMT, NOB1, NOL11, NOMO1, NPAS2, NPAT, NPEPPS, NPL, NPLOC4, NPTX1, NR2C2AP, NR6A1, NRBF2, NRG4, NSD1, NT5E, NUDCD3, NUMA1, NUP133, NUP188, NUP205, NXF1, OCRL, OPHN1, ORAI3, OSBPL11, OSBPL5, OSMR, OTUD3, OTUD4, OTUD7A, OTUD7B, PACRGL, PAFAH1B1, PAFAH1B2, PAK2, PAK6, PAN3, PANK3, PARN, PARP1, PARP14, PARVA, PBRM1, PC, PCLO, PCNA, PCSK5, PCYOX1, PDE10A, PDE4DIP, PDIA3, PDK1, PDRG1, PDSS2, PEA15, PEAK1, PEX1, PFKFB2, PGGT1B, PGM2L1, PHACTR1, PHAX, PHC3, PHF20, PHF8, PHIP, PHLPP2, PI4K2A, PI4KA, PIEZO1, PIGK, PIGS, PIGV, PIK3R1, PITPNM2, PKN2, PKP4, PLAA, PLEKHA2, PLEKHF2, PLIN3, PMEPA1, PML, PNISR, PNPO, POGZ, POLDIP3, POLE4, POLH, POLR1B, POLR1F, POLR2B, POLR3B, POM121C, POP7, PPFIBP1, PPP1R9A, PPP6R1, PPP6R2, PPP6R3, PRDX3, PRELID2, PRICKLE2, PRKCA, PRKCE, PRKD3, PRNP, PRR13, PRR14L, PRRG4, PRSS23, PSAP, PSD3, PSEN1, PSMD1, PSMD11, PSME4, PSTPIP2, PTAR1, PTGFRN, PTGR2, PTK2, PTP4A2, PTPN11, PTPN14, PTPN4, PTPRD, PTPRG, PUF60, PUM2, PUS7, PXDN, PYGB, QSER1, R3HDM2, R3HDM4, RAB11FIP4, RAB34, RAB3GAP2, RAB5C, RABGAP1, RABGEF1, RAD51B, RALGAPB, RALGPS2, RANBP17, RANBP2, RANGAP1, RAP1A, RAP2C, RAPGEF6, RASGRF2, RASSF3, RASSF5, RB1, RB1CC1, RBBP8, RBFOX2, RBL1, RBM33, RBM34, RBMX, RBPMS, RC3H1, RDH11, RDX, REEP4, RELL1, RELN, RERE, RET, RFC1, RFC2, RFTN1, RFWD3, RFX7, RGPD1, RGPD4, RGPD6, RGPD8, RHOBTB1, RHOT1, RIMKLB, RIMS2, RMND5A, RNF10, RNF145, RNF149, RNF2, RNF213, RNF38, RNPEPL1, RPA2, RPL14, RPL27A, RPN1, RPRD1A, RPS29, RPS6KA3, RPS6KB1, RREB1, RRM2, RRP12, RSF1, RSPRY1, RTTN, RUNDC1, S1PR2, SACM1L, SACS, SALL4, SAMD4A, SBNO1, SCAF11, SCARA3, SDC4, SDHC, SEC22B, SEL1L3, SEMA3C, SENP6, SERINC3, SERPINA11, SERPINE1, SERPINE2, SERTAD2, SESN2, SETD2, SETD5, SEZ6L2, SF1, SFI1, SFT2D2, SH3D19, SH3RF3, SHROOM2, SIRT7, SIX4, SKP1, SLC11A2, SLC12A2, SLC12A3, SLC12A8, SLC1A1, SLC25A14, SLC25A32, SLC27A1, SLC2A3, SLC30A7, SLC35B4, SLC35D1, SLC35E2B, SLC35F5, SLC38A1, SLC38A10, SLC38A2, SLC39A10, SLC39A6, SLC39A8, SLC40A1, SLC43A2, SLC44A1, SLC44A2, SLC45A4, SLC7A11, SLC7A5, SLC8A1, SLCO1B1, SLCO1B3, SLCO1C1, SLCO3A1, SLCO5A1, SLIT2, SMAD4, SMAD5, SMARCA2, SMARCA5, SMARCD2, SMG1, SMG7, SMN2, SMOC1, SMYD2, SNAP47, SNIP1, SNRK, SNRNP200, SNUPN, SNX13, SNX14, SNX27, SNX30, SNX5, SOAT1, SOCS4, SOX9, SP1, SPATS2, SPEN, SPG11, SPG7, SPOCK1, SPTBN1, SPTSSA, SPTY2D1, SRGAP2, SRPK1, SRPRB, SRPX, SRRM2, SRSF2, SRSF7, ST3GAL3, ST3GAL6, STAC2, STAG1, STARD9, STAT3, STAU1, STK3, STRN3, STT3B, STX16, STX6, STXBP5, SUB1, SUCLG2, SUMF1, SUN1, SUPT16H, SUV39H1, SUZ12, SVIL, SYNGR1, SYT15, SYT4, SYVN1, TACC1, TACC2, TAF1B, TAF1D, TAF2, TAF4, TANC1, TANC2, TAOK1, TARBP1, TAS2R30, TAS2R43, TBC1D10B, TBC1D25, TBC1D4, TBC1D7, TBL1XR1, TBPL1, TCEA1, TCFL5, TCTN3, TDRD3, TEAD1, TES, TESK2, TET3, TEX261, TGFA, THNSL1, TIAM2, TIMELESS, TIMM23, TIMP2, TJP1, TLN1, TMEM131, TMEM167B, TMEM179B, TMEM50B, TMEM87B, TMEM9B, TMOD3, TMTC4, TNFRSF10B, TNFRSF1B, TNPO1, TNRC6A, TNRC6B, TNS1, TONSL, TOP2A, TOR1A, TOX2, TP53INP1, TPM1, TPP1, TPP2, TRA2B, TRANK1, TRAP1, TRAPPC4, TRIM23, TRIM28, TRIM37, TRIM4, TRIO, TRIP11, TRIP13, TRPM7, TRPV2, TSPYL2, TTC14, TTC3, TTLL12, TTN, TUB, TUBGCP3, TUBGCP4, TUBGCP5, TWF1, TXNIP, TYW1, UBA3, UBA52, UBA7, UBAP2L, UBC, UBE2D2, UBE3C, UBE4B, UBFD1, UBN2, UBQLN1, UBR1, UBR2, UBR3, UBR4, UBXN2A, UGDH, UHRF2, ULK3, UNC79, UPK3B, UQCC4, URB1, UROD, USP24, USP25, USP31, USP32, USP33, USP34, USP35, USP37, USP47, USP48, USP54, USP9X, USPL1, UTRN, UXS1, VANGL1, VAPB, VAV2, VLDLR, VMP1, VOPP1, VPS13B, VPS13C, VPS13D, VSIG10, VTI1A, WDPCP, WDR1, WDR20, WDR27, WDR33, WDR47, WDR59, WDR82, WEE1, WNT3, WRN, WRNIP1, WTAP, WWP1, XIAP, XPNPEP3, XPO4, XPO5, XRN1, YIPF1, YIPF5, YTHDF2, YY1AP1, ZBTB25, ZBTB4, ZBTB44, ZC3H12C, ZCCHC14, ZCCHC2, ZCCHC7, ZDHHC14, ZDHHC17, ZDHHC20, ZDHHC7, ZEB1, ZFPM2, ZFYVE26, ZHX3, ZMAT3, ZMYM3, ZNF107, ZNF12, ZNF124, ZNF217, ZNF25, ZNF250, ZNF266, ZNF275, ZNF292, ZNF304, ZNF337, ZNF417, ZNF418, ZNF468, ZNF496, ZNF532, ZNF561, ZNF584, ZNF587, ZNF638, ZNF652, ZNF671, ZNF672, ZNF678, ZNF718, ZNF738, ZNF749, ZNF772, ZNF784, ZNF792, ZNF8, ZNF800, ZNF808, ZNF853, ZNF92, ZNFX1, ZRANB1, ZSWIM5, ZSWIM6
